Paper: PMC3224843
Source: Rummagene, which extracts columns of genes from supplementary tables. Genes are given as human symbols even where the study used another organism, and not in the table's order.

Column: mv-v17-2934.nxml--Antigen
Caption: 1 h at room temperature. For protein detection, sections were incubated with primary antibodies (**Table 3**)  Antibodies for immunoblotting and immunofluorescenceCDC42RHOGNAT1OPN1SWJAK2p-JAK2STAT1p-STAT1STAT3p-STAT3AKTp-AKTACTB
Genes (9): ACTB, AKT1, CDC42, GNAT1, JAK2, OPN1SW, RHO, STAT1, STAT3
